Paper: PMC12785124
Source: Rummagene, which extracts columns of genes from supplementary tables. Genes are given as human symbols even where the study used another organism, and not in the table's order.

Column: cells-15-00031.nxml-Table_3-Gene
Genes (9): AXIN2 HPRT1 LGR5 CA9 VEGFA SLC2A1 TBP GAPDH OLFM4
